Source: Rummagene, which extracts columns of genes from supplementary tables. Genes are given as human symbols even where the study used another organism, and not in the table's order.

Genes (57): AATF, ACTN2, ACY1, ANAPC13, ASGR1, ATP5F1B, BOD1, BTN2A1, CANX, CGNL1, CLN8, CMC2, CNOT7, COMT, CORO1C, CXCL3, DYNC1LI2, EML1, ERP29, F2RL1, FBXL7, GLA, GPKOW, IL7, IRX3, ITPRID2, ITSN1, KANSL1L, MAFK, MAP3K7, MAPK1, MICAL1, MYC, NECAP2, NPEPPS, PGM1, PHC1, PLPPR2, PRDX5, PRKCI, PTGR2, RAB10, RBMXL1, RETREG3, REV1, SERP2, SLC5A3, TAF7, TATDN1, TBC1D23, TMEM205, TMEM69, UGDH, UQCRC1, UVSSA, ZNF587B, ZZEF1
Column: Supplementary_Data2.pdf-179-FMO5

Genes (57): ABRACL, ADH1C, AGPAT5, ANKFN1, AP4M1, BAZ2A, CBFB, CCN2, CD40, CKB, DGKG, ELOF1, FBXO21, FCHO2, FXYD1, FYB2, GPRC5C, HERC3, HIF1AN, HLA-DQA2, HPGDS, HYCC1, IFIT1, JAML, JTB, KIAA0232, LARP7, LRP3, LSM10, LZIC, MAP3K15, MDH1, MKNK2, NAGK, NKG7, NUP54, PAPOLA, PFDN2, PPP1R8, PRPF19, RANBP10, RMDN1, RTN1, SENP2, SLC12A4, SLC4A4, SYNC, TCEAL4, THAP7, TMEM106A, TPR, TUT4, VMA22, XK, ZFP90, ZNF593, ZNF619
Column: Supplementary_Data2.pdf-180-ATG3

Genes (59): ALDH1A1, ARHGDIB, BEX5, CD37, CDKL1, CLEC2B, DMWD, DOCK11, DOLK, EPRS1, GAPVD1, GRAMD2A, HIVEP2, HOXC10, HSPA4, KCNMB4, KIF1B, KLF6, LAMTOR4, LPAR1, MAN1C1, MAN2A1, MAP3K21, MAPKAPK2, MTPN, NADK2, NDRG3, NDUFS2, NME7, NUP188, PARP8, PDCD1LG2, PIP4P1, PITRM1, PPAN, PTTG1IP, PWWP3A, RUNX3, SAMD3, SCARB1, SENP6, SORBS3, SOX1, STARD3NL, STXBP2, SUPT4H1, TGFB1I1, TMEM116, TMEM150A, TMEM18, TMEM248, TRAM1, TRIM23, TTLL11, USF3, VWA5A, WNT2, YIPF1, ZDHHC14
Column: Supplementary_Data2.pdf-181-KLHDC3

Genes (59): ACSL3, ANO6, ARL10, BRD8, BZW1, CD99L2, DCDC2, DDIT3, DIPK2B, DUSP23, EEF1AKMT3, ENO2, ENPEP, EVA1B, EVPLL, FAM229A, FHL3, FOXJ2, GARRE1, GBE1, GSPT1, HACE1, HLA-DRA, HMGN4, HYAL3, ID3, IRF1, ITPR1, LRRC8B, MAF, MIDN, MS4A4A, NEK1, NRK, OGDH, OSTM1, PCDH20, PDE4A, PLIN2, PODN, POGZ, PPM1B, PRDX3, RBM22, RBM5, SCCPDH, SHROOM1, SLC25A24, SNX10, TMEM44, TNRC6B, TSPYL4, UBXN1, VMA12, WASHC4, WNT3, ZFYVE16, ZNF24, ZNF703
Column: Supplementary_Data2.pdf-182-TOPORS

Genes (60): ANKRD42, AOC3, ARIH2, ATRNL1, B4GALT3, CALR, CAMTA2, CCNG1, DDX6, DNAJB12, DNM3, DSG2, DUSP6, E2F5, EIF4EBP1, EPM2AIP1, FAM149B1, FECH, FGD5, FGF13, G0S2, GMPR, HDLBP, HEXD, HSPA8, IL6, KIAA1549, KLHL24, LRP5, MAP2K1, MDM2, MED11, METRNL, MFN2, MINDY1, MIS12, NBPF1, NTPCR, PHF8, PRR5L, RAB31, SCFD1, SERPINI1, SF1, SLC35E1, SLC49A4, STAU1, SUDS3, TCIM, THUMPD1, TIPRL, TRIM33, TSC22D4, USF2, USHBP1, WDR41, WWP2, YWHAQ, ZNF106, ZNF649
Column: Supplementary_Data2.pdf-183-PLA2G15

Genes (60): ABCA5, AGFG1, AHCTF1, ALDH3B1, ARF1, CEP350, CES2, CNBP, COBLL1, CPT1A, CST7, DARS2, DHRS7B, EIF4B, FBXL17, FPR1, GABBR1, GDPD1, GNG7, GPRIN2, GUF1, ITGA10, KDM5A, LMO4, LNP1, LSAMP, MAP7, MT2A, NBL1, NCALD, NCOR1, NDUFB9, NELFB, NUCB1, OLFM2, PIGF, PLAGL1, POGK, PPP3R1, PTGER4, RAD50, RBMS3, RCAN2, RELB, RNPS1, SELENOW, SKIL, SLC25A17, SNRNP200, SPINK2, STRN, SULT2B1, TACC2, THBS3, TIMM13, TPK1, TRIB1, TUBB6, UXS1, WSB2
Column: Supplementary_Data2.pdf-184-HEMK1

Genes (60): AFF4, AFTPH, ALG12, ANAPC11, ANKRA2, ARL15, ASH2L, ATOX1, CDC42SE2, CHMP2B, DHRSX, DYM, EDEM3, ELMOD2, FAM199X, GFPT1, GJA5, GNPTAB, GPR52, HK2, IFI27, IRF9, ITGA2, KIF22, KLHL27, KLHL7, LAMA4, LDHD, MBIP, MCOLN3, MOSPD3, NDUFA11, NDUFB11, NDUFB6, NDUFS1, OPA1, PHC2, POLR2L, POMGNT1, PPRC1, PRKG1, PRKRA, QRICH1, RAB29, RBM33, RIC3, RNF8, SDHA, SIAE, SLC1A4, SLC35A2, SLC35A4, SLC60A2, SOS1, STMN1, SUSD6, TOP2B, TTC21B, UMAD1, UNKL
Column: Supplementary_Data2.pdf-185-ZNF316

Genes (59): ABCG1, ARL5B, ATP7A, BTBD1, CBR4, CCDC88C, CHMP7, COLEC12, COX16, CREBBP, CSF3, CTBP1, DENND2D, EPHB6, FAXC, GLUD1, KIDINS220, LHFPL6, MANF, MEPCE, METTL21A, MTA2, MTM1, MTMR8, MYL3, NAA15, NGDN, OR2A7, PGRMC1, PIGK, PLA2G12B, PLSCR4, PM20D2, PRELID1, PSMD8, RBM43, RHBDF2, RNF208, SCAMP2, SCRN1, SF3B3, SLC19A1, SLC25A1, SLC2A13, SLC35D1, SMC4, SYT17, TASOR, TBCE, TBL3, THSD1, TNFAIP8, TOGARAM1, TSPAN31, WRN, XYLT2, YIF1A, ZFP62, ZNF620
Column: Supplementary_Data2.pdf-186-C1ORF216

Genes (57): ACADM, ADA2, ANKRD50, ANTXR1, APCDD1, ARHGEF26, ASB1, B3GNT5, BAP1, BICRAL, CCNB1IP1, CEP85L, CLPTM1, CPD, CUEDC2, DDHD1, DESI2, FNBP1, GOLGA4, GORASP2, GSDMD, GUK1, HS3ST2, IGFBP7, JUN, LAPTM4A, LSM2, MCUR1, MTMR14, NDUFV2, NR0B2, NUPR1, OGFOD3, PAOX, PDPN, PIGN, PLPP1, PPIL6, PREX2, PTTG1, RPAIN, SAMD1, SAR1A, SETD5, SLC49A3, SLU7, ST3GAL4, TBC1D2B, TMED2, TMEM168, TMEM175, TMEM50A, TOMM5, VPS29, WDFY2, XPNPEP3, ZNF451
Column: Supplementary_Data2.pdf-187-RAF1

Genes (58): APEH, B3GNT7, BAHD1, BTN3A2, CAPN8, CERT1, COPB2, COTL1, ETV5, GIMAP2, GIMAP7, GPR4, GPRIN3, GSE1, GZMH, HLA-DQB2, ITGB5, KANSL3, KCND1, KCNK1, KIF5B, KLHL28, KMT2E, LAMTOR1, LCLAT1, LNX1, LRP6, MED26, MGRN1, MIA2, MTCL3, NPDC1, NRBF2, NUP214, PDIA3, PGAP3, PHLDA1, PIGL, PRPS1, RAB43, RAVER2, RIDA, RIPOR1, RIT1, RNPC3, SKIC2, SLC12A9, SLC75A1, SRD5A1, SYS1, TBC1D25, TMEM101, TRIP4, UBA7, WWOX, ZBTB33, ZDHHC4, ZDHHC5
Column: Supplementary_Data2.pdf-188-TRIP12

Genes (59): ADGRL1, ANAPC1, AP3M1, APOL6, AQP7, ARMH3, ATXN10, BCOR, CD44, CHMP3, CIB1, CMIP, DNAJC11, ELOVL1, FBXO9, FER, FHIT, FMOD, GLS2, HDHD2, HELZ, HSPG2, IARS1, IDH3A, JPH1, LBH, LHFPL2, MAP2K4, MAP3K8, MBTPS1, NDST2, NPFF, OTULIN, PDS5B, PICALM, PLPBP, PPP1CA, PTPRA, RPP21, RYK, SEC24A, SEPTIN6, SERINC2, SH3KBP1, SLC25A35, SLC39A14, SRM, STRADB, SURF4, TCTN3, TMCO1, TMX3, TOM1L2, TOX4, UCP2, UQCC2, ZBTB22, ZNF467, ZNF596
Column: Supplementary_Data2.pdf-189-JMY

Genes (58): ABCA6, ACAD11, ALOX5AP, AMT, AMZ2, ATG2B, BRK1, CCDC198, CCN1, CD247, CD46, CD96, CFDP1, CMTR2, COL4A5, EIF3D, ELF2, ENY2, FAM168B, FBXW11, FBXW7, FGL2, GNB1, GNPAT, HERC1, KPNA4, MEAF6, MSL2, MYDGF, NARS2, NMB, NMRK1, NSUN2, NUMB, PDLIM5, PHF23, PHLPP2, PLPP5, PNMA8A, PSMD6, PYGO2, RPH3AL, SEPTIN11, SFT2D2, SIPA1, SLC9A2, SS18, TIPE3, TNNC1, TRAF3IP2, TRMO, TSEN34, TUBGCP2, UBA52, UBE2R2, WARS1, WDR91, ZDHHC12
Column: Supplementary_Data2.pdf-190-NNMT

Genes (60): AMMECR1, ARL16, BGN, CD34, CHD9, CLIP3, CS, CTCF, DCP1B, DHX36, DMTF1, DXO, ECHS1, EML2, ENTREP3, ERH, FCGR2A, FEZ1, GASK1A, GATA5, GDF10, GNPDA2, GTF3A, H2AC11, HECTD1, HOXA4, KAT6B, KHDRBS1, KIAA0319L, KLF12, KLF9, MMUT, MTFR1, MUC1, NAE1, NDUFAF8, NUDT5, PDSS2, PLAGL2, PNKP, QSOX1, RANGRF, RBM25, RENBP, RUVBL1, SCNN1A, SH2D3C, SLC25A26, SLC48A1, SLK, SSBP1, STOML2, TIMM23, TMED6, TPP1, TRAF3, USP10, WDR13, ZNF277, ZXDA
Column: Supplementary_Data2.pdf-191-HAUS4

Genes (59): APPBP2, ATP6V1B2, CCDC85A, CCL28, CERS6, CHMP4C, CNOT1, COL6A6, COL8A1, COMTD1, DCTN6, DLD, DNASE2B, DRG2, FBXL4, FXR1, GABARAPL2, GNL2, GTF2E1, IFIT5, JAM3, KHDC4, KLK10, KRCC1, LCOR, LGR4, LTB, MIA3, MYO9A, NDUFAF2, NFATC2IP, NFKB2, NOAZFP, NPC2, ORC3, PBXIP1, PCDHGB7, PRSS16, PTH1R, RORA, RPGR, RTCB, SEMA5A, SLC12A2, SLC19A2, SLC33A1, SLC35H1, SPPL2A, TMEM267, TRMT9B, TTLL3, UGGT1, USP54, VEGFC, WWTR1, YWHAE, ZBTB41, ZNF639, ZNHIT3
Column: Supplementary_Data2.pdf-192-AGGF1

Genes (58): ANAPC4, APTX, ARID2, ASTE1, ATAD3C, BRINP2, CAVIN1, CEP85, COX15, CTNNBIP1, DCAKD, DPY19L1, FAF1, FAM120B, FBXW2, FMO3, GDF15, GNAS, HADHA, INO80B, KDM6A, LARGE1, LARS1, MAP4, MDM4, MED6, MTRF1L, NFATC2, NIPSNAP1, NRG1, PAQR8, PDE4C, PFDN6, PLCG2, PLSCR3, PMPCB, POLK, PPP4R1, PPP6R1, PRKN, PSKH1, PTGR3, PXN, RSAD1, RSAD2, RSRC2, SAT2, SCO1, SIVA1, SLC30A4, SNX22, STK3, SULT1C2, TEX261, TMEM54, TPGS2, VCP, ZDHHC6
Column: Supplementary_Data2.pdf-193-OLFML3

Genes (60): ABCD1, ABCD3, ABRAXAS1, ACTL6A, ADNP, AKAP10, ANKS1A, AR, ARRB1, BCL2L13, CCDC28A, CD81, DAZAP1, DCAF10, DPP8, DTD2, EFR3A, FAM135A, FXR2, GALNT11, GBP2, HNRNPU, HOOK2, IAH1, IPO5, ITGAV, KPNB1, LRRC4B, MFSD8, MXRA7, MYOCD, NFIC, NPC1, NUP43, PALM3, PEAK1, PRICKLE3, PRSS23, RAMP1, RNF217, SCARF1, SH3BGRL3, SLC12A6, SLC44A3, SMAD2, SOCS5, SPART, STRBP, THUMPD3, TIAL1, TM7SF2, TMEM14C, TMEM245, TNNT2, TRMT1L, WFDC2, ZDHHC9, ZNF181, ZNF207, ZNF638
Column: Supplementary_Data2.pdf-194-NIN

Genes (59): ACD, ACOT1, ADPRH, AGPS, ANKRD40, ARAP2, ASPH, ATG10, ATMIN, BAAT, BRD2, CHMP5, CLK4, CRNKL1, CSGALNACT2, DCP1A, DMD, DOK2, DUS1L, ELK3, FKBP8, FOXD3, FZD6, GALNT18, GFOD1, H1-10, HPCAL1, JUP, LIPH, LRPPRC, MARVELD2, MBD1, MFAP1, MIER2, MTERF4, NCOA2, NOL10, PARN, PIGR, PLEKHG2, PPP1R13L, R3HDM2, RETSAT, RIN2, SALL2, SEC13, SHPRH, SIX5, SLC26A2, SLC9A6, SMAD7, STX5, SWAP70, TAOK3, TRIM35, UBE2N, UQCRHL, USP24, USP33
Column: Supplementary_Data2.pdf-195-SNRPG

Genes (60): ADO, AMPD2, ANXA1, ARF5, ARL1, BACE1, BRPF1, CASD1, CCR2, CFL2, CHTOP, CLMP, CLSTN3, COA6, COX19, CPNE2, CRB3, CYP27C1, DCTD, DHX40, DOK1, EIF4G3, ELP1, FAM156A, GALNT7, GSPT2, IL6R, LY6E, LY9, MDP1, MON2, MREG, NCOA7, NDE1, NHERF2, NIPSNAP3A, NPIPB2, PAF1, PAK2, PARM1, PCDH17, PI4KB, PRKAG2, PRKCB, PSMA5, PSMB4, PTAFR, PTPN12, S100A13, SEC23IP, SMG1, STRAP, TBC1D2, TMEM214, TNRC18, TPSD1, TRIQK, UBE2Q2, ZBTB32, ZYG11B
Column: Supplementary_Data2.pdf-196-SLC25A25

Genes (59): AGR3, AGTR1, AKAP13, ATP6V0D2, ATXN1, B3GNT8, BATF2, BROX, CAMK1D, CCL14, CD151, CDH6, CEMIP2, CHD8, COQ10A, COQ5, DDT, DNM2, DYNLL1, EMID1, ENDOV, F10, FAT1, FGD6, GAS7, HNRNPA0, HTT, HYI, KANSL2, KDM2B, KIAA0753, LRG1, MFSD6, MFSD6L, NMD3, PHACTR1, PPP1R9A, PSMA4, PTPRK, PUF60, RNF220, RNF34, RSU1, SENP3, SMCO4, SNX24, TANC1, TANC2, TMEM258, TRPS1, TTYH2, TXNDC16, UBR4, VPS26A, VRK3, ZFC3H1, ZNF436, ZNF691, ZNF800
Column: Supplementary_Data2.pdf-197-MNDA

Genes (57): ACSL1, BICRA, CARD8, CHPF2, CISD3, DAP3, DNAJA2, DNAJC21, EML4, EXOC2, FAM32A, FANCC, FZD1, FZD5, GIT1, GOLGA5, GPHRB, HEXA, IQGAP2, KIN, LRP10, LTV1, MAD2L2, MBD2, METTL14, NDN, NEK9, NRGN, OGT, PHF2, PPP2CB, PREP, PRKCSH, RAB1A, RAB37, RIC1, SBSPON, SCAF4, SHC1, SIK3, SNX7, STAG1, STARD8, STXBP5, SUZ12, TALDO1, THAP11, TLR3, TRRAP, UBE2V2, UBR3, ZBTB24, ZCCHC24, ZEB1, ZNF697, ZNF706, ZNF853
Column: Supplementary_Data2.pdf-198-ARPIN

Genes (58): ADAMTS17, ALG2, ALKBH3, AMER1, AMOTL2, APOL1, ATG4D, ATP6V1C1, AUP1, B3GAT1, C1R, CLIC1, COMMD10, DLX5, DSC2, ENPP4, FKRP, FMC1, FOXN3, GANAB, GTF2H5, HAAO, IFT57, IRAK1BP1, LDOC1, MANSC1, MRAS, MTMR10, NAA35, NAMPT, NR2F2, OCIAD1, OSMR, PDE7B, PHKA2, POGLUT3, POLR2H, PSME3IP1, RAB5A, RCOR1, ROR1, RSPO1, SENP7, STON2, STRN3, SUCNR1, SUGP1, TBX21, TDRD10, TMEM160, TMEM192, TMEM200B, TRMT44, TSPYL5, TYRP1, WNT3A, ZBTB1, ZNF655
Column: Supplementary_Data2.pdf-199-C19ORF71

Genes (59): ADORA2A, AK1, ANKRD27, ARHGEF18, ATP6V0D1, BARX1, BAZ1A, BMP2K, CALU, CAPN10, CCDC120, CELF2, CEP57L1, CHST10, CRMP1, CSTB, DDX49, ESYT2, FAM89B, FBXO17, GNAI3, INTS1, LYN, MAP7D1, MTMR1, NCDN, NCOA3, NDST1, NMT2, NOVA1, PHB1, POLR2B, PSMD14, PTGIR, PTPA, RAP1B, RBM41, RNF145, RTN4, SCUBE2, SELPLG, SLC37A3, SLC39A10, SLC6A14, SLIRP, SNRPF, SPTLC1, STAM, TAF11, TFAP2A, TMEM127, TMEM183A, TMEM9B, TTC7B, UNC13B, WDR25, ZMYM5, ZNF326, ZNF507
Column: Supplementary_Data2.pdf-200-NFXL1

Genes (60): ACMSD, ALG6, ATF4, AZIN1, CAMKK2, CCDC71, CDON, CHCHD4, CNTN3, DNAL4, DUSP14, EIF3K, EPSTI1, EXOSC9, GATA6, GIT2, GSDME, HAUS2, HMCES, HSPA4L, KLHL11, KLHL15, LMAN2L, MAPKAP1, MATK, METRN, MLST8, MOSPD1, NSMCE4A, OMA1, PCDHAC2, PDCL3, PEX12, PLEKHH2, PLSCR1, PTCH1, RASL11A, RB1, RFX1, RHEX, RNASEH2B, SCNM1, SDE2, SEC23A, SOS2, SRF, ST3GAL5, STAM2, TARS2, TEAD1, TFDP1, TMEM128, TMEM238, TNFRSF1B, TRANK1, TYW1, UTP18, VKORC1L1, ZNF615, ZNF76
Column: Supplementary_Data2.pdf-201-MIER3

Genes (59): AFAP1L1, ANXA7, APPL1, AQP9, BBIP1, BCL6, BET1, CDKN2AIP, CENPC, COQ9, COX6B1, COX7A1, DENND5B, DPH5, DR1, DTWD2, EIF4E2, EXOSC10, FCGR3B, FKBP9, FOXRED2, GFRA3, GNAI1, HOXA5, IFI27L1, IFI35, IKZF1, IRX5, LGALSL, LIN7C, MAP1S, MFAP2, MFN1, MYO9B, NPAT, PABIR1, PACRGL, PCDHGA4, PXK, RASSF10, RFLNB, SASH1, SETBP1, SMAD4, SMC1A, SMG6, SOX18, TCEA1, TCP1, TCTN1, TENT4A, TM2D1, TXNRD2, UBP1, VRK1, XPO1, ZBTB5, ZHX2, ZNF862
Column: Supplementary_Data2.pdf-202-SYTL5

Genes (59): A1BG, AKT2, ANKH, ATP5MF, BCAS1, CAPN7, CEP63, CIAPIN1, CORO2B, DEDD, DLGAP4, DPYD, EEF1AKMT4, ELK1, EVC, FHIP2A, FOXP1, GFRA1, GHDC, GPR68, GRPEL1, H4C8, HELB, IDNK, IGBP1, KPNA1, L3HYPDH, LAP3, LMAN2, LNPK, MAP3K4, MAP6, NCK2, NDUFS7, NPIPB15, OSGIN2, PAFAH1B3, PAXIP1, PCDHB16, PDIA6, PDXP, POU2F1, PXYLP1, RAB23, RAB35, RANGAP1, RLF, SCAF11, STAT4, TBK1, TMEM14A, TMEM63B, TRIAP1, UBE2Z, UMPS, XAB2, YPEL2, ZNF140, ZNF148
Column: Supplementary_Data2.pdf-203-CX3CL1

Genes (59): ABCA9, ACSM3, AGBL5, ASH1L, BCAP29, BDNF, CAMSAP2, CNOT9, COX8A, CTSZ, CXCL5, CYP51A1, DDX60L, FGF12, FIBCD1, GNL1, HLA-DQB1, HPS5, KIFC3, LMF2, MAN2A2, MAU2, MXD4, NBR1, NCEH1, NEXN, NOL6, NVL, OGG1, P2RY13, PAQR6, PARD6G, PARP9, PINX1, PPOX, PREB, PTPN23, QRSL1, RBPMS2, RNF111, SAMD8, SF3A1, SLC1A1, SLC30A7, SLC35E3, SLFN5, SORBS1, SPRYD4, ST6GAL1, STX8, TMEM98, TNPO2, TRABD2A, TRIM62, USP19, VPS28, WDFY1, XPA, ZDHHC7
Column: Supplementary_Data2.pdf-204-HYOU1

Genes (59): ABHD4, ABL2, ACTN4, ALG3, APP, ARHGAP21, ARHGAP44, ASB3, B3GALNT1, BAIAP3, BECN1, BTBD7, CCDC117, CD2BP2, CEP120, CEP70, COL27A1, COX17, COX6A1, DDAH1, DDAH2, DDX24, DENND6A, DLX6, DNAJC16, DUSP11, EIF2B2, ERICH1, ERN1, FYB1, HS3ST4, HSBP1, ICE2, IDI1, JAG1, KLHDC2, MARK3, MAT2A, MLXIP, MOCS1, PAN2, PDGFC, PKN2, PPP4C, PRMT2, RAB3IP, RASGEF1B, RCC1, SKAP2, SLBP, SNX18, SP110, SRSF6, SUPT6H, TCP11L2, UBR2, UCN3, ZFP36L2, ZNF606
Column: Supplementary_Data2.pdf-205-LIN54

Genes (60): AAGAB, ABCA1, ANAPC5, ARAP3, CASP7, CCRL2, CD58, CYP1B1, CYRIB, DCXR, DDI2, DENND4B, DUS2, EFCAB13, EGF, ELFN2, EZH1, FAM184B, FDFT1, FKBP7, FLVCR2, FMR1, GON4L, GPAT3, GYS1, HECTD4, HOXA10, IRF2BP1, KANTR, KMT2C, LIMA1, NABP2, NCAPH2, ORM1, OSBPL10, OXSR1, PAFAH1B1, PELP1, PGM2, PIM3, PPP1R12A, PPP3CB, PRPSAP2, PSMG4, PTGDR, RAP1GDS1, RNF169, RNF31, RNF40, SLC16A11, SLC66A2, SP2, SPATS2L, TAF1, TNFRSF10B, TRAPPC4, TWF1, UCHL5, VIPR2, ZBTB35
Column: Supplementary_Data2.pdf-206-MDH2

Genes (59): ABTB1, AHSA1, ARB2A, B4GAT1, CIAO2A, COMMD5, CSNK1E, DCAF5, DIAPH2, EFCAB11, EIF4A1, EP300, ESRP1, ETV4, FAM222B, FAN1, GATM, H4C6, HIP1R, IGFBP4, IGFN1, KCTD10, KIRREL1, LIMD1, LTK, MAN1A2, MAPKAPK3, MBP, MTFR1L, NBPF20, OCRL, OSBPL9, OXR1, PIK3C3, PLBD1, POM121, PPM1L, PPP1R12B, PRKD1, PRPF31, PYCARD, RAB2B, RAP2A, RMND5A, RNH1, SKIC3, SLC12A5, SLC19A3, SMARCB1, SPI1, SYNGR1, TAB3, TCF12, TMUB2, TP53I13, UBA3, UBN2, USP32, VDAC2
Column: Supplementary_Data2.pdf-207-EYA3

Genes (57): ACIN1, ACO2, ACYP2, AIMP2, ANKIB1, ARHGAP15, CD300E, CHI3L2, CYB561A3, DLG4, DMPK, DTD1, DUSP15, DZIP3, EMB, EPCAM, ETHE1, EXOC5, FAM120AOS, GALC, GEMIN5, GTF2B, GTF3C2, HEATR5B, HLA-A, ID4, IPO9, KCTD9, LCORL, MICOS13, MTMR6, NEDD8, NKAP, OPN3, POLR3B, PPFIBP1, PQBP1, PSMG2, RASSF8, RCOR3, RNF216, ROS1, RSBN1L, SLC35B2, SLC43A1, SNN, SNTA1, SNX1, SSR1, STAT6, TMEM144, TNFRSF10A, TRIM37, TXNRD1, VEZF1, WDR36, WDR70
Column: Supplementary_Data2.pdf-208-NELFA

Genes (60): ACOT2, ADAMTSL4, ANKHD1, ARPC5, ARSG, ATF6B, BBS7, BCCIP, BRPF3, CD1C, CETN2, CMC4, COL8A2, CSF2RB, DAXX, DENND3, ELF1, EMC4, ERMARD, ETFB, EVI2A, FAM193A, FBLN1, FCF1, FGFRL1, GAL3ST1, GALNT3, HLA-E, KLHDC1, LMOD1, LMTK1, LTBR, MAGIX, MCCC2, MDK, MIF4GD, NAA60, NFATC3, PARS2, PLRG1, PNPLA6, POMP, PRRT3, RNF114, SMAD9, SPNS1, SRSF4, SYTL4, TANGO6, TEAD4, TESK2, TLCD1, TRABD2B, TRAPPC8, TREM2, TTLL6, UHMK1, UPF2, XRN2, ZNF136
Column: Supplementary_Data2.pdf-209-ATP2A2

Genes (58): ADGRB3, ARMC7, ATL3, ATP6V1G2, BIN2, CAPZB, CCNL1, CDRT4, CHURC1, CKLF, DHX38, EIF3G, ESM1, FAM107B, FAM229B, FPR3, GALK2, GGA2, GORASP1, HRH2, HSD17B12, ID1, IGSF1, ISOC2, KCNJ14, KPNA5, LARP4, MAL2, MAPKAPK5, MIX23, NFIB, NFKBIZ, NOL3, NUP98, PCDH9, PFKL, PHYHD1, PLXNC1, POLD4, POLR3H, PRPF38B, PTDSS1, PTP4A3, RRP15, SAP18, SLC11A2, SMNDC1, SRSF5, SUPT16H, THAP3, TMEM200A, TNKS, TOMM6, TRPC4AP, WNK3, ZNF518B, ZNF616, ZNF777
Column: Supplementary_Data2.pdf-210-HCST

Genes (60): ADAP1, ARHGAP18, ARL6IP4, ATG16L1, ATP2A3, ATP6V1D, CCL23, CCNT1, CEP20, CHID1, CNOT10, CNOT2, CRYBG1, D2HGDH, DGCR6L, DHODH, DHTKD1, DNAJC8, EHD2, ENOSF1, FAM171A2, FBXO3, FBXO45, FCGR1A, FOXO1, GCNT2, HS6ST2, IL17RB, ITK, KCNK6, LGALS8, MEF2A, MPV17, MTHFD1, NDRG2, PDPR, PELI2, PER3, PEX14, PIK3CB, PLD6, PLEKHF2, POLR1E, PPM1K, RAD51C, RBMS2, RIF1, SEC61G, SERTAD3, STAMBPL1, STING1, STXBP3, TDRP, TNRC6C, TRNP1, WDR37, ZBTB21, ZCCHC14, ZNF512, ZNF628
Column: Supplementary_Data2.pdf-211-BAG1

Genes (59): ALMS1, ARFIP1, ARHGEF40, ARNT, ATXN2, BANK1, CCSAP, CETN3, CHD4, CHST12, CILK1, CSE1L, DAD1, ERCC2, ERI3, FSCN1, FZD4, GATAD1, GOLIM4, GSK3B, HNMT, HTATSF1, IFT25, ITPRIPL1, KIF25, KLHL2, KRR1, LAPTM5, LGI3, MED31, MNT, MYOM1, NCOA5, NHSL2, NOD1, NPM2, NRXN2, NUBP1, NXF1, OR52H1, PCYT1A, RAB18, RAC1, RGP1, ROCK2, RPN2, RSPRY1, SH2B1, SLC51B, SLC7A5, SPRY2, TCEAL7, TCOF1, TNIP1, TRAPPC6A, TXNDC17, USB1, WNT7A, ZNF839
Column: Supplementary_Data2.pdf-212-C15ORF41

Genes (58): ACAA1, ANKRD22, APEX2, ARSK, ATAD2B, BLOC1S5, CACFD1, CADM4, CCDC28B, CD6, CLCF1, COMMD3, CYLD, DACT1, DCUN1D1, EEF1E1, FARS2, FBXO16, GAB3, GCA, GLRX, GMPPB, HERC5, HIBADH, HNRNPF, HPRT1, ICMT, IFITM2, ILF2, LONP2, METTL17, MMADHC, NEK4, OAZ2, PEX26, PIGS, PLBD2, PLEKHA1, POLI, POU6F1, PTK2B, RBBP5, RECK, SCN4B, SCN8A, SHANK3, SLC46A3, SMARCAL1, SP3, SSU72, TAX1BP1, TMED9, TMEM38B, TMOD1, TRERF1, TSC22D2, UBL4A, VASN
Column: Supplementary_Data2.pdf-213-VPS72

Genes (60): ARHGAP29, ASAP2, ATG7, ATRN, BCKDHB, BMP7, CARHSP1, CCL17, CCNDBP1, CDKN2B, CGAS, CGN, CMSS1, COMMD1, DPP7, E2F4, EEF1AKMT2, EOGT, EXO5, FAM149A, FBXO11, G6PC3, GNLY, HAUS5, HSPA14, IFRD1, ISG20L2, ITCH, ITGB6, KANK4, KCNJ8, KCTD2, KLHL22, LDLR, LIG3, LRRC75A, MANEA, MIOS, MOB4, MTF1, NECAB1, ORC4, PDE4B, PILRB, PLEKHB2, PMAIP1, PRRC2B, RAD54L2, SLC35E2B, SLF2, SSH1, ST8SIA4, STX3, SUPT3H, TIMM21, TMA16, TMEM256, TPST1, TRAK1, VEPH1
Column: Supplementary_Data2.pdf-214-RABGGTA

Genes (59): ABCB7, ABHD16A, ACAD9, ADNP2, ASCC2, ATP5MG, C2CD2, CAPN2, CD200, COX18, DDX28, DENND4C, DYNC1I2, FOXN2, FXYD3, GART, GNL3, GTF2H3, HERPUD1, HSPA2, IFIH1, LATS1, LDLRAP1, LRRC75B, MCAM, MDC1, MMAB, MTERF2, NAA80, NAF1, NUS1, OGA, PANX2, PARP4, PCIF1, PLXNA3, PPIL1, PRDM5, PRKAR2A, RTCA, SAMSN1, SAR1B, SEMA3E, SLC26A11, SLC2A8, SNRPC, SYNGR2, TCTA, TFF3, TFRC, TGFB2, TGFBR1, THTPA, TMEM230, TRMT61A, ULK2, ZC3HC1, ZFYVE1, ZNF559
Column: Supplementary_Data2.pdf-215-SLC16A12

Genes (59): ACLY, ADGRL4, AMOTL1, ANKEF1, ARHGEF37, CAPG, CCDC127, CLSTN1, DCTN2, DES, DNAAF10, DOCK2, EHHADH, EXOSC4, FREM2, GLE1, HBA1, HIPK3, HNRNPUL2, HTRA1, ICAM3, KLHL12, LRPAP1, LZTFL1, MACF1, NAGLU, NBN, NDEL1, NFE2L3, P3H1, PDGFA, PEDS1, PLEKHO1, PPP1R18, PSMF1, PTPN14, PUM1, QTMAN, R3HCC1, RAB11A, RAB22A, RAB3D, RABL3, RIGI, RNF10, RNF149, RUNDC1, SH3RF2, SHPK, SLC22A15, SLCO2A1, SNUPN, TCF7, TMEM9, UBXN4, VDAC1, YTHDF1, ZNF189, ZNF407
Column: Supplementary_Data2.pdf-216-ERO1B

Genes (59): ANKRD13C, ARL3, ARPP19, BCL2L11, BET1L, BLCAP, CD300A, CITED1, CLOCK, CNTN6, COA7, COASY, COPS3, DIP2A, EBF2, EPDR1, ERCC6, ERI1, FBXL18, FBXO30, FNDC3A, GFUS, GSTA4, HSD17B10, ICAM4, IL1R1, ILRUN, LIN7A, LRRN3, MAGI1, MAPK3, MCRIP1, MED30, NFKBIL1, NOP53, NSUN6, OXCT1, PAQR7, PDZK1IP1, PFN1, PPIG, PRKX, PSMD10, RAB14, RAPGEF6, RIN3, RMDN2, SEC22B, SERPINB8, SLC25A16, TMEM140, TMEM167B, TPD52, UFM1, USP6NL, VAPB, ZDHHC21, ZNF100, ZNF324B
Column: Supplementary_Data2.pdf-217-ZNF852

Genes (59): ABL1, ADGRA2, ANXA2, AQP3, B9D2, BAG6, BCL9, BMPER, CCDC66, CFAP36, CMTR1, CNOT6, CXCL12, DDX19B, ENTPD6, ESCO1, EVI5, FAHD2B, FAM131A, GPR137B, GPRC5B, HBA2, HLA-F, HOXC8, HSD17B8, INF2, INO80D, LETMD1, LRP11, MAP2K5, METTL3, MITD1, MON1B, MYPOP, NEMP2, PGAP2, PSME3, PWWP2A, RABGGTB, RAC2, RAVER1, RBM27, RNF152, SAMD9, SETD9, SLC6A16, SPATA2L, STPG2, STX2, TM2D3, TMEM209, TMEM278, TRPC6, TULP4, U2SURP, ZBED5, ZFAND2A, ZHX1, ZNF761
Column: Supplementary_Data2.pdf-218-MPP7

Genes (59): ABI2, AGPAT4, AJAP1, ARK2C, ARMC8, ASRGL1, ATXN7L3, CD1A, CDKN1B, CECR2, CERS5, CIAO2B, CLIP1, CTDSP1, CTSH, DHX30, ELP3, ERLN, FAM171A1, FUNDC2, G6PD, GLOD4, GPR176, GPSM1, GRPEL2, GSKIP, HOXD8, HTRA2, IGFBP5, KLHL32, MAN2B1, MASP1, MATN3, MDFI, MYO6, NEMF, NFS1, NMI, NOTCH1, NR2C2, NUP35, PPIL3, PSTPIP1, PTPN5, RADX, RHNO1, RNF25, SAP30L, SFT2D1, SGCA, SPSB2, SRSF12, ST7L, TNK1, TRPC3, TTLL5, UFD1, VAMP5, ZCCHC17
Column: Supplementary_Data2.pdf-219-RAB40B

Genes (60): ACOX3, ALG8, BEND3, C1QTNF7, CCPG1, CCS, CD8A, CDX2, CEP44, CLCN4, CPSF7, CPT1B, CXCR6, DNMBP, DYRK1B, ECH1, EMC1, FLT3LG, FUT1, GABARAP, GBF1, GDAP2, GIPR, GPR174, GPR27, H2AC21, HAVCR2, ING5, KAT8, KCNJ5, KDSR, MED10, MKRN2, MPI, MS4A7, NARS1, NDUFAF7, NKRF, NOP14, PLXND1, PUS7L, RAB11FIP2, RASSF4, SEPSECS, SERINC3, SIRPG, SRRD, STAP2, SUGP2, TACO1, TARBP2, TBCK, TIMM22, TMEM260, TMEM38A, TMEM62, TRAPPC9, WDR81, ZFP1, ZMIZ2
Column: Supplementary_Data2.pdf-220-PSMD2

Genes (58): AGO1, AKT1, BCL7B, BEND7, BTBD6, CDK16, COX4I2, CPEB4, CRTC3, DCBLD1, ECPAS, EGFL6, FBXO28, FEM1A, FRS2, GRWD1, GTF3C3, HDAC7, HMGXB3, IK, IKZF5, IL4R, KLRK1, LAT, LSM5, MAD2L1BP, MINPP1, MMP19, MYO15B, NKX2-1, NOTCH2, P3H3, PCCB, PCDHGB6, PELI3, PLEKHM2, PPP4R3B, PSMG1, RALBP1, RGN, RNF20, RNF6, SEL1L3, SENP1, SMARCC2, SNX20, SPG11, SPR, SRD5A3, SRP68, SUPV3L1, SYTL1, TMX1, UNC45A, UQCRC2, XKR6, ZC3H12C, ZNF592
Column: Supplementary_Data2.pdf-221-HOXA6

Genes (59): AASS, ABHD5, ASF1A, ATP11C, BRWD3, CHMP1A, CHRM1, CLEC4A, CLIP2, COL12A1, COMMD9, CREM, CSTF1, CTTNBP2NL, DCP2, DHX33, DMTN, ERLIN1, FBRS, GATC, GID4, H3-3A, HMGCS2, IGSF3, KCNMA1, KLF13, KLHL8, LINS1, MGAT4B, MOB3C, NAPEPLD, NOP16, NSMAF, OGFRL1, PAFAH1B2, PCDHB14, PI4KA, PIP5KL1, PITPNM2, PLAC9, PLXNA4, PNRC2, PPME1, PPP2R5C, PRKCH, PTBP2, RC3H2, RTL6, SGIP1, SLC44A2, SREK1, STK26, TDG, TIMM9, TLR2, TMEM132D, TMEM41B, TNR, XPOT
Column: Supplementary_Data2.pdf-222-SETD1A

Genes (59): ABHD8, ALKBH4, ANKRD9, ATP5F1E, BOK, CACNA2D1, CBX6, CD2, CD86, CDK11B, CDKL5, CHCHD5, CMTM4, CNKSR3, CTPS2, DERA, ENOPH1, ERC1, FERMT3, GADD45G, GALNT10, GXYLT2, HARS1, HSPA1B, ICE1, JARID2, KHSRP, KREMEN1, KRIT1, LAD1, LCK, LURAP1, MAPK9, MLF1, MRM3, NCF2, NCKAP1L, NLGN2, NUAK1, OSCAR, P2RY14, PARD3B, PBX3, PCGF1, PPM1J, PTBP3, PWP2, RALGDS, RSPO2, SBNO1, SCIMP, SHISA4, SOCS1, SSPN, SSRP1, TACR1, USP37, VCF2, ZNF250
Column: Supplementary_Data2.pdf-223-SMPD4

Genes (58): ACVR1, AMY2B, ANO10, AP3M2, APAF1, ARFGEF2, ASB8, BTN2A2, CAMLG, COL4A1, CTNNA1, DDX21, DLST, DNAJC3, EPB41L3, EXOC4, H3C1, HNRNPH3, HOOK1, IMP4, KLHDC8A, KLRG1, LSR, MGAT3, MOGS, NAA20, NPL, NTAN1, OASL, OSBPL5, P2RX7, PAIP2B, PCDH18, PHF6, POFUT4, POMK, POU2AF3, PPP1R3F, PRCC, PSMC4, PSMD1, RIOX1, RTKN, SH3YL1, SIL1, SMIM3, SPON1, TEF, TPMT, TSC22D3, USP48, WDR82, ZMPSTE24, ZNF260, ZNF274, ZNF347, ZNF830, ZNF844
Column: Supplementary_Data2.pdf-224-RWDD2B

Genes (54): AHCYL1, ARMCX5-GPRASP2, BLTP2, BTNL8, CASP3, CCNY, CD244, COPE, DEPTOR, DFFA, ERCC8, FAM20A, FBXL20, FNTB, FOSL2, GLMP, H3-3B, HNRNPAB, KIAA1328, LARP1, LIPE, LRWD1, MAP3K6, MAP4K1, MBTPS2, NCKAP1, NDUFA9, PHF14, PKIA, PRPF38A, RANBP3L, RASSF3, RBM39, REEP4, RNF227, SCPEP1, SESN1, SGK2, SIGMAR1, SLC25A33, SLC41A3, SLC71A2, SMPD1, ST3GAL1, TM2D2, TMEM273, TSLP, UBQLN4, UTP3, VIRMA, VXN, ZC2HC1A, ZNF234, ZNF541
Column: Supplementary_Data2.pdf-225-FLNB

Genes (57): ABHD18, ADAMTSL3, AKT1S1, ALPK1, ANPEP, AP1S1, CALHM2, CAPN3, CCDC43, CDK10, CLTB, COQ7, DHX29, DNAJB2, ESD, FGFR1OP2, FILIP1, FOXJ3, GLG1, GPALPP1, GPR35, IL17RE, IL18R1, INPP5D, IRS1, KLHL21, MATCAP2, N4BP2L2, NSFL1C, NUMBL, P2RX1, PDS5A, PEX10, PIEZO1, PLEKHA4, PRKCA, PSMB8, RABGAP1, RBL2, RELCH, SAP25, SIRPA, SLC25A39, SMUG1, SON, SPINT2, SPRYD7, SREBF2, ST3GAL2, STIM2, SYAP1, TAGAP, TNFSF15, TSPAN18, WIPI2, ZNF585A, ZNF77
Column: Supplementary_Data2.pdf-226-ABHD10

Genes (59): ADRA2A, AK9, ANGPTL1, AP5M1, ATP1B2, BCHE, CCDC88A, CD28, CDC27, CNNM2, CORO6, CRYGS, DEPDC5, DPM1, EEA1, EMG1, FBXL15, FIP1L1, HSPH1, IL18RAP, IPO8, ITGA8, KITLG, LSM14B, LYL1, MCTP1, MORN4, MTF2, MTR, MTRES1, NAV1, NIPSNAP2, NSDHL, P2RY8, PAK4, PCDHGB4, PHF19, PHF21A, PIK3R5, PSME2, RPUSD3, SAP130, SERGEF, SOX9, SP100, SYNJ2BP, TBC1D15, THEMIS, TICAM1, TMC8, TMEM74B, TMOD2, TP53RK, TTC33, TUBD1, TUBGCP6, UBE2E3, YES1, ZNF808
Column: Supplementary_Data2.pdf-227-ZNF576

Genes (60): ACTR1B, ACY3, ADPRS, AKAP11, ANKRD26, ARHGAP25, ATP6V0B, CARM1, CFAP298, CISD1, COX10, CRACDL, CREBRF, CRTC2, DUSP10, EHBP1, EHD4, ELL2, ERBIN, EXOC6B, FAM3A, GARIN5A, GREB1, HNF4G, IFI44, KATNB1, KCND3, LARS2, LBR, LRRC23, METTL25, MMD, NIPAL3, NPEPL1, NSMCE2, PPP2R2C, PRDM6, PSMB10, RANBP3, RDH14, RHOH, RICTOR, ROGDI, SDCCAG8, SELL, SLC30A3, SLC35G2, SMAP2, SNED1, SYDE2, SYPL2, TLE4, TP53BP1, TRMT2B, TSLIG3A, YTHDC2, ZBTB7B, ZMAT5, ZNF142, ZNF75D
Column: Supplementary_Data2.pdf-228-HEPH

Genes (58): AASDHPPT, ANXA11, APC, ATP6V1G1, B4GALT2, C1QTNF6, CBX8, CDH3, CDK12, CDR2, CLEC4C, COA5, CTPS1, DACT3, DALRD3, DHFR2, DYNC2H1, EPS15, FRAT1, GARNL3, GNA14, HOXB7, HOXC6, ISY1, IYD, LAMA2, MAPRE3, MCU, MET, NFKBID, PCDHGC4, PGAP1, PLCH1, PRKD2, PYGO1, RCL1, REV3L, SH3BP4, SLC25A23, SLC29A2, SLC43A2, SUPT5H, TATDN3, TBC1D17, TCAIM, TLK1, TMEM179B, TOLLIP, TRIM28, TRIP10, UCK1, UVRAG, WDR7, ZDHHC17, ZNF268, ZNF319, ZNF423, ZNF618
Column: Supplementary_Data2.pdf-229-ZNF254

Genes (59): ACVR2B, ALAD, APOM, ARMH1, BAG4, CACNA1H, CNOT8, CWC22, CYB5R4, DCAF6, DCAF8, DMAC2L, EBAG9, ECI2, EIF2S1, EMC10, ERBB2, ERBB4, EXOSC2, FMNL2, FRK, FXYD2, GON7, HMCN2, INO80E, LCAT, LRP2, LTO1, NDUFA12, NFAT5, NLK, NPLOC4, NSUN4, OAS3, PDGFRB, PITPNM3, PTPN4, RAB33B, RMC1, S1PR4, SCART1, SERINC5, SH3GLB1, SLC20A1, SLC38A5, SNRPB, STRADA, SZRD1, TAC4, TCEAL2, TES, TMT1B, TSPAN32, UQCC5, USP16, VDAC3, ZNF286A, ZNF708, ZNF837
Column: Supplementary_Data2.pdf-230-NUDT22

Genes (60): ABCB8, ABRAXAS2, ANKRD16, AP3S2, ATF7, CCL24, CDADC1, CLASP2, CLEC7A, CPAMD8, DAGLB, DNAH14, DNAJC5B, DTNBP1, DYRK1A, EBNA1BP2, ELMOD3, ENTPD7, FGA, GNA12, GTF2A1, HACL2, HS2ST1, LAIR1, LANCL3, LEO1, LMNTD2, MCM9, MED18, MIDEAS, MIGA1, MITF, NDUFAF1, NPRL2, NRF1, NUFIP2, PGLS, PIK3C2A, PIK3IP1, PLCB2, PLPP2, PLXDC2, PNMA1, POP4, RASGEF1A, RUVBL2, SAMD4B, SIRAL1, SNAI3, TESC, TIMM44, TLCD4, TNNI3, TSSC4, VPS11, VPS50, ZBED1, ZNF251, ZSWIM5, ZYG11A
Column: Supplementary_Data2.pdf-231-UTP4

Genes (59): AAAS, AGO3, ATP9A, ATXN3, CAMK2G, CBLB, CCNK, CD163, COG5, COL6A2, CPLX1, DMXL1, EGFL8, ERCC3, FAM78A, FMN1, GCC1, GLRB, GLYCTK, IL10RB, JPT2, LSM8, LYRM4, MAP3K2, MMP2, MMP24OS, NDUFS3, NRROS, OBSL1, ORMDL1, PANK2, PHACTR4, POLL, PRKAG1, RABGEF1, RASAL2, RBM48, RC3H1, RGL3, SART1, SETD2, SH2D1A, SLC35G1, SLCO2B1, TAS2R60, TGS1, THOC2, TMEM139, TMEM184C, TMEM218, USP4, VGLL4, ZBED8, ZBTB45, ZC3H15, ZFP30, ZNF101, ZNF217, ZNF43
Column: Supplementary_Data2.pdf-232-TUFM

Genes (58): ADPGK, AGAP3, AIP, ANKRD46, AVPR2, BTBD9, C1QTNF2, CCDC85B, CD177, CHRM2, DLX3, ECHDC2, ECRG4, EIF3F, FASTKD2, FGFBP2, FITM1, GDPD5, GPRASP1, H4C2, KRT10, LLGL2, LUZP2, MAP2K7, NPR1, PDHB, PLIN1, PODXL, POFUT1, POLDIP2, PPM1F, RAD23A, RANBP17, RGL1, RIPPLY3, RXFP1, SCAI, SLC25A40, SLC44A4, SLC7A7, SPECC1, SSNA1, ST6GALNAC3, STK17A, TAB1, TADA1, TBC1D19, TMIE, TRAPPC14, TSPAN4, UBR7, UBTD1, WASHC2C, WNT2B, ZMYND15, ZNF318, ZNF564, ZNF768
Column: Supplementary_Data2.pdf-233-CWF19L1

Genes (59): AGK, ANKRD37, AOAH, ATP8B1, CABIN1, CCDC126, CCDC47, CCL22, CD1B, CDC5L, CSTA, DHX15, FAM227B, FASTKD5, FBXW4, FKBP15, GAB2, GMPS, HACD4, IMMT, IVD, JKAMP, LRFN3, LRRC20, MEIS2, MXRA8, NCKIPSD, NFIA, NPHP3, PACS1, PAIP1, PLEKHA2, PPP1R15B, QKI, RBM47, RHOT1, RNF113A, RNF41, RSBN1, SEC24D, SEPTIN3, SNAPC4, SNX30, STIM1, TIGD2, TOMM40, TRAPPC10, TRIM54, TSR1, TTC39A, TTL, VPS33A, VSTM4, WDCP, ZBTB2, ZFPM1, ZMYM3, ZNF45, ZNF570
Column: Supplementary_Data2.pdf-234-CYTH3

Genes (58): AKAP7, ALG9, ARG2, ATG13, B4GALT7, BTBD3, CCT8, CDK20, CDKN1C, CEACAM1, CENPS, COPZ2, CTC1, CTSW, EMC9, ENTR1, ERGIC2, FAS, FCRL6, FN3KRP, FUOM, HAS3, HSD17B13, INSR, ITIH4, KLHL20, MAN1A1, MIS18BP1, MROH1, MSANTD4, MSRB3, NEDD4, NIT2, NOA1, PAPOLG, PHPT1, PPP2R2D, PRDM4, RAB5B, RECQL, REST, RNF44, SAYSD1, SCAMP3, SEC16A, SIDT2, SMIM29, SPECC1L, TCP11L1, TIMM10, TMEM120A, TXNRD3, UNC13D, USP45, WSB1, ZC4H2, ZNF630, ZNHIT6
Column: Supplementary_Data2.pdf-235-LENG8

Paper: PMC12486367 (part 4 of 9)
